Paper: PMC11056546 (part 4 of 4)
Source: Rummagene, which extracts columns of genes from supplementary tables. Genes are given as human symbols even where the study used another organism, and not in the table's order.

Column: Table_1.xlsx-Supplementary_S1-Unnamed_21
Genes (195): HIF1A, TRA2B, YEATS4, PAX8, CBS, DEK, SMC2, HSPB1, NPM1, ECT2, PTK2, ILF3, FBXO5, KIF2C, NIPA2, DGCR8, OXTR, POT1, BCL6, MTHFD2, MCAM, EPHA5, ATF3, E2F3, BRD4, RANBP9, MYBBP1A, CTSD, DNMT3B, CALR, UHRF1, CBX5, CHAF1B, S100A6, RNASEH2B, TFDP1, PDCD4, CRISPLD2, SGK1, EIF4EBP1, GRSF1, BRCA1, MYC, HDAC4, RHOA, TIMELESS, PRMT6, SRC, SIRT6, PPM1D, CDK2, UTP6, NEDD4, EZH2, IMMT, CEBPG, G6PD, CBX7, HSPA2, CCND3, ZFX, NUTF2, PRMT1, RRAS2, RBBP4, NHEJ1, VDR, NEK1, PDCD11, INCENP, CYB5R3, YY1, CTH, MDH1, MTDH, ATF7IP, NANOG, BTG3, NAMPT, YWHAZ, DIRAS3, RRAD, DIDO1, WNT2, CDCA4, NTN4, PSMA5, GRPR, ENO1, ATP6V0A2, ZEB1, FDPS, CDK2AP1, MIF, SMARCD1, SIRT3, CSNK1A1, KDM4C, FERMT2, ACER2, ZNF148, MET, OGG1, IL24, RRM2B, TACC3, MYCN, ATP6V0C, ANXA5, SENP1, SRSF2, SPAG9, LMNB1, MAP2K3, GGCT, NEK9, MKRN1, SMARCA4, CDK6, ATG12, FNTB, P2RY14, RUVBL2, HDAC3, SOD1, ME2, FGF21, KL, EIF2AK3, HDAC7, OPA1, CENPA, DDB1, HNRNPAB, ARID3A, PPIB, MDM2, SUZ12, TEAD4, PRKD2, HSPA1A, SNAI1, HMGB3, TOPBP1, CARM1, PRPF19, VEGFA, GMPS, MEF2A, NFKB2, HSPA5, SMC1A, CDC7, MECP2, NRF1, RAPGEF4, TPP1, PES1, ASAH1, BCL3, ESR1, CDC25A, SPHK1, PELP1, RPS9, NACC1, FXR1, RCC1, CDCA2, SLC25A5, BAZ1A, EPOR, ALDH2, SMARCA2, MUS81, MORF4L1, MSN, XIAP, SLC16A7, RNASEH2A, MAEL, HYOU1, NBR1, ALKBH3, MEIS2, NF1, RAN, CLSPN, PAPSS2, LOXL2, DOT1L, RAD21, ACLY, DNMT1, LIN9

Column: Table_1.xlsx-Supplementary_S2-Induces_Venn
Genes (17): ITPR2, HTRA1, MEOX1, MME, XAF1, SPIN1, CDKN1B, RAF1, GNMT, MARCKS, ITPK1, CPEB1, CDKN2AIP, BMP4, MAVS, RPS14, TLR3

Column: Table_1.xlsx-Supplementary_S2-Unnamed_1
Genes (34): ITPK1, ITGB4, RNASEL, CDKN1B, CDKN2AIP, PBRM1, FBXO4, MME, KEAP1, SPIN1, SPARC, MARCKS, MAVS, TP53INP1, RPTOR, GKN1, RPS14, TLR3, ING1, CLCA2, IGFBP7, MEOX1, ARRB1, EIF2AK2, NOX4, STK32C, XAF1, GNMT, PRKD1, RAF1, DDB2, ITPR2, HTRA1, ABI3BP

Column: Table_1.xlsx-Supplementary_S2-Unnamed_2
Genes (20): HTRA1, BRD7, MAVS, EGLN1, EIF2AK2, CDKN1B, UBTD1, PLA2R1, ITPK1, BMP4, MME, XAF1, MAP3K6, SPIN1, TP53INP1, METTL14, BAP1, TLR3, GNMT, RAF1

Column: Table_1.xlsx-Supplementary_S2-Unnamed_3
Genes (5): MEOX1, RPS14, ITPR2, CDKN2AIP, MARCKS

Column: Table_1.xlsx-Supplementary_S2-Unnamed_6; Table_1.xlsx-Supplementary_S2-Hub_Aging_Genes
Genes (10): MME, HTRA1, TLR3, GNMT, RAF1, MAVS, XAF1, CDKN1B, ITPK1, SPIN1

Column: Table_1.xlsx-Supplementary_S2-Inhibits_Venn
Genes (39): CENPA, NEK1, CDCA4, MCAM, ATP6V0C, PTK2, SMC2, HSPA5, BRD4, LMNB1, MEIS2, CARM1, GRSF1, BRCA1, POT1, CDC25A, CDK6, CRISPLD2, EPOR, SMARCA2, TRA2B, NIPA2, LOXL2, EIF4EBP1, ILF3, HNRNPAB, TEAD4, RNASEH2A, RBBP4, ANXA5, BCL3, CBS, PDCD4, UTP6, NACC1, BCL6, CCND3, MIF, HIF1A

Column: Table_1.xlsx-Supplementary_S2-Unnamed_11
Genes (14): CDCA4, BCL6, NIPA2, EIF4EBP1, UTP6, EZH2, PDCD4, TRA2B, SMARCA2, CDK6, ANXA5, MEIS2, MIF, ILF3

Column: Table_1.xlsx-Supplementary_S2-Unnamed_12
Genes (20): MEIS2, NEK1, SMARCA2, SLC16A7, ATP6V0C, TEAD4, HNRNPAB, NF1, HIF1A, MTHFD2, EIF4EBP1, CARM1, BRD4, CDK2, BCL3, ZEB1, NAMPT, BCL6, NACC1, CBS

Column: Table_1.xlsx-Supplementary_S2-Unnamed_13
Genes (9): TRA2B, UTP6, PDCD4, CDCA4, MIF, ANXA5, NIPA2, CDK6, ILF3

Column: Table_1.xlsx-Supplementary_S2-Unnamed_14
Genes (10): HIF1A, NEK1, CARM1, NACC1, TEAD4, BCL3, HNRNPAB, BRD4, CBS, ATP6V0C
